Source: Rummagene, which extracts columns of genes from supplementary tables. Genes are given as human symbols even where the study used another organism, and not in the table's order.

Genes (19): RPS16, RPS20, RPS27, RPS23, HTR1E, RPS5, RPS18, RPS19, RPS26, RPS13, FAU, PSMD1, RPS25, RPS24, RPS17, RPS21, RPS28, RPS15, RPS29
Column: ijerph-19-05826.nxml--
Caption: S34Expanders—Apply equivalent subjectsNarrow by Language: EnglishSearch modes—Boolean/PhraseS33S32S31S30S29S28S27S26S25S24S23S22S21S20S19S18S17S16S15S14S13S12S11S10S9S8S7S6S5S4S3S2S1

Paper: PMC9140828
